Gene lists read by software from the paper's tables and supplementary files (Rummagene). Names were converted to human gene symbols, whatever the organism studied; row order is not kept.

Genes (162): THBS2, CCR5, TNXB, CFD, LEP, TNFRSF21, JAK3, GSTP1, CD8B, B3GAT1, GABRG3, IL20RB, FLT3, GSTA1, AKT3, CXCR3, CD247, CYP1A2, CD44, WAS, C1QC, PDGFRA, IL3, TGFB2, VAV1, PLCG2, CYP2E1, IL3RA, RASGRP3, CXCR6, UTS2R, SERPINB2, CXCL9, PTK2B, LDLR, HCK, FGF21, TNFRSF1B, MMP1, STAT1, ITGB2, CX3CR1, ABCB4, BTK, P2RX3, GADD45G, TNFRSF11B, C1QB, LIF, IL1A, ATP5F1B, F2, LCK, IRF5, CXCR4, FOS, SMAD9, FAS, PDGFRB, C3AR1, TFPI, SCARB1, C1QA, PPARA, CXCL2, NCF1, LTB, CARD11, IL1R2, VEGFC, ITGA4, GSTM1, TLR6, SIRT1, PPARD, IL10RB, HSPA1B, CSF2RA, LAMA1, CD14, BLNK, CCR1, TNFRSF19, SH3BP2, CD5, CCL5, P2RX1, ITGA8, ADRA2A, TNFRSF11A, SHC3, IKBKE, GLP1R, GADD45B, PRKCB, ACVRL1, TLR3, CCL3, CCL22, CYP17A1, CD7, DOCK2, MYL12B, JAK2, INPP5D, CSF2, CCNE2, PF4, RELN, ADIPOQ, IKBKG, IRS4, THBD, CCL7, HSPA1L, GSTT1, SPP1, EDA2R, CSF1R, PIK3CD, GNG10, IL10RA, CCL4, CD3D, IRF7, PRF1, HCST, TLR2, GZMB, CCR7, NTSR2, IL7R, SREBF1, CACNA2D2, CCR2, CXCL1, TLR4, COL4A1, IFNGR1, IRS2, PIK3R5, IL4, CCL2, CD34, CSF2RB, TGFB1, PDGFB, DAPP1, FCER1G, PIK3CG, CD86, XCL1, LIFR, NFKBIE, PNPLA3, TNFSF10, ICAM1, LCP2, HSPA1A, ITGA9, CSF3R, RAG2
Column: Table_7.xls-Sheet1-Unnamed_4
Caption: STEM analysis (Figure 3), and then constructed the networks of gene-pathway (Figure 5 and **Supplementary Table S7**)  Click here for additional data file

Genes (1172): HIC1, CHCHD6, LIMS1, AIDA, C1QB, EIF5A2, ARHGAP15, GALNT10, RAB19, IGSF6, AMER2, PDGFRL, ADM, HAVCR2, CYB561, LXN, JAML, APP, ZSCAN18, TMEM258, NTN1, PIK3CG, CACNB3, PAMR1, S100A6, HCST, CLDN7, POU2F2, SYTL2, IRF9, DOK2, TAGLN2, BCL2, FBLN5, EVC, CRTAP, IP6K2, CAP1, OXCT1, SH3PXD2B, MUSTN1, WTIP, ATP8A1, NTAQ1, ABHD1, MARVELD3, CDK14, LCORL, SELENON, ICAM2, TIPE2, LCP2, HCAR2, LOXL2, ITGA8, TIMD4, FRZB, HEYL, PARVB, P2RY10, ATP2A3, TLR6, TBC1D4, CENPU, NIBAN2, SNTG2, SPRY1, RASL11A, INHBB, GABRB3, CASP7, ANTXR1, CDC42EP5, MYO9A, TRAF1, TNFSF10, VCAM1, TBXAS1, MMP2, TIFAB, BMP5, ADAM8, MEIOB, PACC1, ARHGAP26, GRK3, UBA7, GSDME, SNN, CTTNBP2NL, LILRA5, SOCS5, CNTRL, PRR5L, PILRA, TMEM86A, PDIA3, CCNA2, LYN, HSD17B7, HAP1, PLD4, ALDOC, GNGT2, CLEC10A, SULF1, THEMIS2, DSCC1, LRAT, FASTK, BLNK, ETNPPL, ASB2, PARP8, NFKBIE, NCF1, KCTD12, ZAP70, PLEKHF1, IRF2, RTTN, NFAM1, ARMCX1, STXBP6, PTGIS, GALNT6, CCR1, IER3, KIF23, IFITM3, TGFBI, TMEM51, TAPBPL, IGFBP3, CD6, SLC41A2, CENPH, LTBP3, GDF10, ADAM19, CCL4, PSMB8, CCDC88A, SPIB, TMEM237, LYVE1, IGFBP7, MEIS3, ACSS1, FAM217B, CRYBG2, HERC6, KIF15, TMEM221, MCOLN2, CYBA, PDE5A, SLC13A5, MARCKS, ABCG5, EBI3, TSPAN32, RBL1, NAALAD2, TNFRSF11B, TSPAN13, ALCAM, PYCR2, B4GALT6, CXCR3, PLXNA1, BANK1, COL6A3, TSC22D3, RNF213, SASH3, ARRDC3, GCNT1, GGTA1, HMOX1, RUNX3, MYO1F, PMP22, DZANK1, TMSB10, STX11, IRF8, IL3RA, RNASEL, MCM6, DYNLL1, DDR1, LAIR1, IRAK3, TBC1D8, SHANK2, FYB1, HIP1, RAB8B, CD68, MTHFD1L, ARHGAP44, HMCN1, LHX6, RFX6, PFKFB3, CCND2, TRIM47, DAPP1, SLC36A1, PANX1, SGCE, KLF2, GDPD5, ABR, SERPINH1, ENTREP3, GMDS, CRYAB, ICAM1, SDC3, APC2, TOP2A, HMGN3, CLEC6A, DNAJB13, RENBP, LAMC2, LIN7A, CCDC138, SMAD9, SMOC2, EHBP1L1, SCYL2, LDAF1, EGR2, CD300LB, NPAS2, HSD17B6, PDLIM1, CD93, LRRC25, EHD4, SLA, NKG7, ITGA9, CABYR, FLYWCH1, LSP1, MAN1C1, NOCT, CACNA2D1, LRP11, RASA4, MPEG1, KCNJ10, HOXA3, LAPTM5, ANXA3, ALDH18A1, SELENOM, EVL, ARHGAP9, RIPOR2, LGALS1, FSTL1, FLRT2, VCF1, CDH5, BCL11B, NCS1, FAM149A, CCL7, BIN2, HDC, FOXM1, IL20RB, PTGS1, CKLF, SNX20, NEDD9, ADAP1, KLHL36, PRAF2, SERPINB9, RNASE6, THBD, PSMB9, SDF2L1, ACVRL1, MYO1G, COL8A1, CDK5R1, PYGB, CDS1, PSPC1, IRF7, GMFG, TMEM67, GSN, SKP2, CSF3R, TMEM164, NES, THBS2, COL3A1, CD52, SOAT1, NCAPG2, DEXI, CYP26C1, CEP192, PRPS2, TOR3A, COL6A1, C1QA, WLS, GLIPR1, FRG1, COL4A1, CD86, MCM4, SYNDIG1, CKB, BGN, CSF2RB, LCK, NPC2, IL10RA, ADGRA2, CPNE2, EFNB2, GPNMB, MATN2, PSMD9, CD5L, VSIG4, PTPN22, PDE1A, CTSW, KDM2A, EMILIN1, SEMA6D, EMP3, RFTN1, SLC68A1, SH3BP1, OLFML3, FLT3, MYL12B, LUM, EVI2A, SAMD9L, RAB11FIP5, CD48, NID1, ABCG1, NELL2, CYP26A1, COTL1, APAF1, CST3, CYGB, CMPK2, FXYD5, IL18BP, MCL1, LIMD2, FABP2, EFEMP1, TACC2, ABCA2, MGST3, BEND4, THBS1, HAUS8, SGCB, OST4, GSDMD, ACTN1, PIK3R5, CH25H, HIP1R, STAB2, SCAI, FAM180A, IDS, TRARG1, CDKN3, PPP1R14A, CYTIP, GOLM2, DDX60, GUCA1A, EPSTI1, ICOSLG, SAPCD1, ABCC5, TIFA, BTBD19, CD7, CCDC3, GBP1, PGM1, UHRF1, CORO1A, MAP3K8, PADI2, SLC2A3, SELPLG, TUBA8, ADGRG7, NECAB1, DCAF4, MX1, DNASE1L1, DCN, CERK, XCL1, SNAI2, FHOD1, FUT8, ESYT1, KLF4, C1QC, AXL, PLGRKT, TEK, STAT1, FAM124A, AKNA, FAR1, LY6E, NBEA, CX3CR1, GPR135, GSAP, LYPD6, ASAH1, LIMK1, RINL, TSC22D1, PLEK, GPC6, GOLM1, KCNJ2, BATF3, SMAD6, BST2, KLRB1, AKR1B10, PSMB7, RGS19, VLDLR, SH2B2, FOLR2, GABRA3, JUN, SFTPA1, MTHFD2, ADGRG2, CD63, NRROS, HLX, TRH, CEP250, CDC14A, TFPI, HSPA1L, SCD5, ALDH3A2, CRYBA4, PALM, RIGI, ALOX5AP, SPRED1, ADAMTS7, DPYSL2, ITM2A, IQGAP1, ACSBG1, LRRC63, TSPAN3, VASN, TUBA1A, SERPINA12, NR0B2, LAMA2, EDA2R, PLEKHG1, CNN2, SHISA6, BST1, MXRA7, PLCG2, B3GNT9, CD74, MXRA8, PPM1M, CD300LD, EMILIN2, CSF2RA, OTULINL, CENPC, RASA3, DNASE1L3, PPM1J, GPSM3, ADAMTS19, ZSWIM6, GPR50, MEFV, CSF1R, GABBR2, DPT, PTPN18, GRK1, GNG10, KCNK13, ZBP1, TAF9B, SLC16A13, TPSAB1, GPX3, PLCXD3, MYZAP, ITGB7, GJA10, ITPR3, ENPP5, ALDH3B1, SPIC, NCKAP1L, FCGR1A, NXPE2, ANXA2, TNFRSF19, GZMA, ELOVL3, TAP1, IFI44, NCF4, CAPG, CXCR4, TREM2, KLHDC7A, MICALL2, SPAG5, GRK5, FHL1, GUCY1B1, SLC7A7, TAP2, OAS2, AMZ1, DYRK3, COL14A1, PARD3B, EDNRA, P2RY12, MIGA1, PPIC, CPAP, COQ8A, CLEC4D, RAMP1, CD34, CD84, SPRYD7, PLA2G7, BATF, LRRC14B, ARHGAP4, CD28, CCM2L, CLSTN2, KIF21B, PLEKHO2, HTRA1, NUPR1, KCTD11, PDP2, LAMB1, MAP4K1, WDFY4, RARB, TMEM45B, FNDC5, ST3GAL5, MOSPD2, SP140, STEAP4, FNIP2, CYP1A1, RD3, GBP3, DNPH1, ICA1, S100A4, CD274, RTL5, TRIM35, SPN, CLEC1B, SLAMF7, MS4A7, GIMAP8, FHAD1, SAMHD1, GAS7, TWF2, VAV1, MAMDC2, RGS10, GSTM3, UNC93B1, NAAA, F13A1, FSIP1, RASGRP3, PIK3CD, PDZD11, LY75, CXCL9, PCOLCE, ACAP1, NMI, METTL15, MBD1, RGS16, EID2, ST8SIA4, ADCY7, ESCO2, SLPI, GATM, CD300E, MSANTD3, CD53, ADAMTS2, EIF4E3, LST1, BTK, CRISPLD2, ARB2A, SLFN5, IFI30, PIGB, CCL3, PSMB10, GPAT2, CBR3, GPX6, SLC38A1, FLI1, PER3, ADRA2A, DCT, RELL2, PF4, EMP1, CRYM, UPP1, CTXN3, ZEB2, CXCL1, PLEKHO1, COL5A1, RAPH1, KBTBD11, ICOS, RGL1, RAD51D, JAK3, SERPINA7, ADGRE1, CLEC7A, BASP1, SHISA5, PRSS23, JDP2, HCK, TCF21, PPP1R18, ADGRG5, CLIP2, TBC1D10C, GPR141, IER5, PIP4K2A, NEURL1B, NRN1, GBP2, SPEG, CD72, TLR2, CD101, TNFRSF21, ETS1, WIPF1, DERL3, ADGRV1, GPX8, ABI3BP, MCM2, CALHM2, ABCG8, ADAMDEC1, SLC11A1, CDCA7L, GADD45A, PKM, PDGFRB, CASP1, ABCC1, WT1, EFEMP2, FAM78A, GPM6B, RRAGD, DAAM2, TNFAIP3, PRCP, AP1S3, CALHM5, PPP1R9B, TTYH1, LHFPL6, STAMBPL1, TMEM11, PCDH17, ST6GAL1, MDK, ARRB1, LMTK1, FAM47E, SLC15A3, FGL2, SLC25A22, C3AR1, DENND2D, PRIM1, NUCB2, HEATR5B, PHLDA3, ARHGAP25, ENTPD1, RTF2, CLEC4F, MSR1, INPP5D, NCKAP5L, GJC3, DDR2, PLK4, H2BC3, PROCR, ARL6, PLSCR1, CD44, IKZF1, GEM, COL1A2, PTPRO, POLR3GL, SUSD3, PTGFRN, B4GALT5, NFKB2, FRMD4A, ATAD2, MYO5A, ITGA4, ADRB2, LCN2, TMEM26, RAP1GAP2, LPAR1, PRELP, IRS4, PPP1R1B, PBX4, SIRPA, RASGRP1, HUNK, PPM1H, SNX32, EPHA7, ARL4C, XDH, CDCA5, TXK, GZMB, IKBKE, CCDC148, ITGB2, GCSAM, SPATA6, PPFIA4, ARHGAP22, MAP2K6, LRRK2, IL16, ST6GALNAC4, FERMT3, PFKFB4, WDPCP, HK2, CDC42EP3, ACY3, ZC2HC1A, CAPRIN2, KCTD17, MLKL, SPARC, ADAM15, ARVCF, RTP4, MRC2, P2RY6, GRAMD1B, RERG, IRAG2, MR1, FAM222A, CXCR6, TPMT, DUSP8, FBN1, PAM, FBLIM1, MTFR2, FABP4, GDF2, MAD2L1, SCN1B, ANGPTL2, RAB20, ITPRIP, PITPNM1, GLIS2, FLNA, MAGEH1, HK3, NAV1, IRS2, PARP14, TNXB, PMEPA1, PDE4A, LGSN, ABTB3, ADAMTSL2, ANO6, AK1, PLXND1, FADS3, PCP4L1, NDN, MBP, CD5, UBD, CD69, ART3, SLC25A15, IL33, NXPE3, GLB1L2, MICAL1, MEST, TNFAIP2, DMBT1, CTBP2, ATP10D, PALLD, COLEC11, CEP55, SH3BGRL3, KLF6, TCEA3, CTSC, PRICKLE2, TNNI3, DOCK2, AGXT, TES, CYTH4, CLEC9A, EXOC4, CASTOR2, MARCKSL1, PRKAR2B, RCN3, HVCN1, DEFB1, UBE2L6, GLTP, IL1A, KCNAB2, SAA4, GRIN2B, TTC8, GHR, GPR84, ATG4A, COL11A2, MSMO1, AMDHD1, MSC, PRG4, RNF144B, MAFF, CFD, GPR171, FAM229B, TRPC4, LTB, CCN4, SLC16A9, SLAMF8, ITM2C, MCM5, CLIC1, CCL5, SMPDL3B, IL7R, TCF19, GLS, SPP1, SCIMP, SLC17A4, LY86, C1QTNF7, TMEM106A, IFIH1, MS4A1, TLE3, NIPAL1, PGR, TAS1R2, AK7, ISG15, NMRAL1, KNTC1, IFITM2, PACS1, IFIT2, CRIP1, ACSL4, F2R, SEMA4D, MVB12B, CCBE1, CIITA, ANXA1, AQP8, EHD2, RGS3, GPR18, CHST14, ELF4, PRKCB, AIF1, AKT3, HMMR, DUSP6, GLIPR2, ZDHHC2, KLRD1, CALHM6, MYLIP, FAM167A, ARRDC1, TYROBP, TOR4A, RAB31, FPR2, REEP5, IFT22, HSCB, VSTM4, CCNG1, LEAP2, PRDM1, CAPNS1, GIMAP4, RAB42, CYBB, HCLS1, PRMT2, MSN, PER2, ANXA5, CCR2, SSTR5, ACER2, ARHGDIB, AGTRAP, TM6SF1, HSPA1A, HACD4, TUBB, CMTM3, PLAC8, STARD3NL, ADAM11, ACTR3B, WAS, SEMA3D, ZMYND15, CCR5, OTOGL, PALM2AKAP2, PDLIM2, HPSE, SYT9, TMEM176A, MSRB3, SLC16A3, MCUB, GPIHBP1, LILRB4, RALGDS, GSTM4, PKP3, GCK, ARL5C, TLR3, IGFBP2, SLC9A1, PAPSS1, CCDC102A, IL10RB, ARHGAP30, IFI35, PTPRC, CCDC88B, ARHGEF2, CARD11, NOS2, CFP, LY6G6F, LRRC32, ANKRD44, TSPAN7, SLC9A9, LMO3, CHST7, METRNL, ARHGAP11A, KCNK2, SRGN, MAP4, CD180, PDGFRA, ETV5, GBP7, IFNGR1, BUB1B, ASB4, HOXB2, FBXW5, NXPE4, ABCC4, SHISA2, TSTD2, SLC25A4, PSTPIP1, THY1, ARHGEF6, CEMIP2, VILL, GFRA2, RIPK3, BATF2, GNAS, PTK2B, GINS2, NAGK, PLAGL1, ADRA2B, SPNS2, TLR7, FPR1, TGFBR3, MARCO, CCL2, CYS1, LZTS3, VAT1, CKAP4, PEG3, SLC27A1, ESM1, CD247, GJA1, FGD2, NIN, GNG2, PHLDB1, FCER1G, NCOA7, PLA2G4A, TBC1D19, SMIM3, TTC21B, OGG1, CYP1B1, TNFAIP8, FCGR2B, NIPA1, CD8B, SOX4, PLAUR, ZMAT1, KCNK6, SMPD3, CTSS, FRK, SREBF1, ASNS, IRF5, IFIT1, CCL22, RASIP1, DSE, VEGFC, RCAN3, GPR160, CD2, SLC29A3, CD3D, CFAP100, HDAC9, WFDC2, EXOC3L4, CCR7, PXDN, HACL1, SQLE, DKK3, IRGM, SYK, TENT5C, ARHGEF16, VIM, ARHGAP31, IFT57, MAPRE2, RBMS3, DRAM1, PLA2G15, KNL1, STK10, TREML2, PYHIN1, IL36G, FILIP1L, ATP8B2, MLEC, CPE, EHD3, SYT11, CLRN1, MID1IP1, PDIA6, TNFRSF11A, RELB, POLA1, LPXN, HSPA1B, MCM3
Column: Table_8.xls-Sheet1-Table_S8_Information_of_gene_modules_of_co-expressed_DEGs
Caption: were identified via Dynamic tree cutting (cut height = 0.99), respectively (Figure 6A and **Supplementary Table S8**)  Click here for additional data file

Genes (1138): CYS1, CYP20A1, CIITA, GDF10, SMAD6, CD74, IL33, CRIP1, DCAF4, TLE1, CD101, MXRA7, TSTD2, TES, HIC1, WIPF1, CCDC138, SLA, LY6D, TMEM221, AK1, KCNJ2, RAPH1, BST1, CLIP2, SYT11, CDH5, TSPAN13, NXPE3, C1QB, FERMT3, CCL5, GABRG3, GSTM4, CFD, MCM5, OXCT1, PDGFRL, ETV5, CCL22, ITGAX, SLFN5, GPM6B, CKB, AKR1B10, NRROS, CLEC1B, SOAT1, GSTM3, PDE4B, ADAMTS2, C3AR1, CD63, CCDC3, AMZ1, P2RX1, CRYM, CD84, LMTK1, AK7, CERK, NUCB2, THBS1, FYB1, GALNT10, ICOS, HTRA1, SNN, GUCY1B1, CDC42EP3, AQP8, ATP8A1, RASL11A, MX1, KDM5C, OLFML3, VASN, FBXW5, MSANTD3, ICAM1, SERPINA7, PCDHB4, MVB12B, ICAM2, CFAP100, TPMT, FAR1, ELMO2, MARCO, RIPK3, GSAP, TNNI3, VLDLR, CD69, FPR1, PLA2G7, AIF1, IRF7, BST2, ALDH3B1, FRG1, MICALL2, CIDEA, VEGFC, AMER2, LCP2, NTRK2, TMEM86A, ASB2, NPC2, CACNB3, ADAMTSL2, CMTM3, BATF3, ETS1, UST, EFEMP1, MMP27, MATN2, KLRD1, GCNT1, GLIPR1, PTK2B, COLEC11, THEMIS2, DOCK2, RINL, TPSAB1, SIRPA, TRPV2, LSP1, SLC15A3, LCN2, PAM, ITGA4, KIF15, SSTR5, MARCKS, GPR141, UBD, ESR2, FLNA, IER5, CEACAM16, MAML2, SELENOM, ANGPTL2, MS4A7, FAM47E, TAFA4, OTOGL, LRRC32, PDZD11, STEAP4, TM6SF1, GLTP, IL3RA, LAMC2, GPSM3, TAPBPL, SKP2, CD8B, INPP5D, COL6A1, SPNS2, MYO5A, RASGRP3, PLXNA1, TOR4A, ACSL4, PTPN18, ARRB1, SCN1B, GDPD5, IRF5, ICOSLG, HCAR2, CYTH4, CTXN3, GABRB3, TUBA1A, KLRB1, ARRDC3, IL1R2, HAP1, TLE3, GNG10, PLCXD3, PDE4A, CMPK2, GPIHBP1, ATP10D, CALHM2, EHD4, NIBAN2, CRYGN, SH3BP2, GJA1, DOK2, CBR3, SPP1, PARVB, PRCP, GCK, MCM3, DYRK3, FRZB, ARHGAP30, ENTPD1, P2RY6, RNF212, PPM1M, NXPE4, IFI44, CX3CR1, WAS, DRAM1, MLKL, DAPP1, ARHGAP22, ABTB3, GAS7, TBC1D10C, ESYT1, PALM2AKAP2, MFSD2A, FOS, EVL, RASGRP1, MAP2K6, RNF144B, IL17F, CNN2, EMP3, MYO9B, PTGS1, RCN3, ASAH1, GADD45G, MCL1, COL6A3, BCL2, IL18BP, NUPR1, CYP26A1, P2RY10, COL4A1, HOXB2, NFAM1, ARHGAP26, CCDC88B, PGM1, CXCL2, ADAMTS19, ADM, PROCR, RGL1, MAP4K1, GZMA, DERL3, ADRA2A, IRF8, CD180, PDIA6, ITGB7, HCK, SDC3, PRIM1, SPRED1, CCN4, IGFBP1, SCIMP, ARHGAP19, MTHFD1L, NXPE2, IRS4, HMX1, DSE, KCNJ10, CDK5R2, VAT1, GPR18, COL3A1, TEX35, ARHGAP45, NCF1, CDC14A, CD48, LDAF1, THY1, NELL2, RGS16, RAMP1, GPNMB, FBLIM1, EIF5A2, KCTD17, HACD4, ESCO2, PHLDA3, DCN, GFRA2, ATP8B2, SHISA5, MUSTN1, IFT57, SPN, BEND4, SLC16A13, KIF23, IL20RB, POU2F2, NTSR2, VCF1, ATF3, BMP5, RARB, IFITM3, CYP1B1, CSF1R, PYCR2, ARHGEF6, PLSCR2, CD5L, LHX6, WFDC2, PRSS23, CDS1, TIFAB, NPAS2, SACK1A, MICAL1, PACC1, RAP1GAP2, FAM180A, CYBB, HDAC9, SHISA2, SLAIN1, SOX4, XCL1, NES, IRAG2, CALHM6, NBEA, ACSBG1, WT1, ARHGEF2, IL7R, MBP, HSPA1L, TRH, CALHM5, SDK2, EXOC4, HPSE, IFIH1, LHFPL6, SGCB, ARVCF, SYNDIG1L, RAB42, SLAMF8, ADAMTS9, NFKB2, PTPRC, IFI30, CXCR3, SNX20, GNG2, ADAM11, ABR, PDE1A, THBD, DDX60, DPEP2, BUB1B, PER2, SRGN, ST8SIA4, ADAM15, TRIM47, RBL1, EDA2R, HEYL, RIPOR2, NANS, CD34, CD83, WDFY4, S100A6, PLEK, ARHGAP44, GPC6, HMGN3, CRYBG2, CD3D, PLEKHO1, ITM2C, REEP5, LGMN, SREBF1, UPP1, PGR, CARD11, TMEM164, TMEM204, S100A4, LAPTM5, SH3BGRL3, CSF2RB, TLR2, ADGRG5, APOA4, FILIP1L, CLEC7A, STAMBPL1, UBA7, HHAT, ANKRD37, PIK3CG, SLC41A2, GJA10, EXOC3L4, TSPAN3, CCDC88A, ARL11, ABCC1, DKK3, HADHA, CBLN4, SMPDL3B, FCER1G, GINS2, PMEPA1, TNFRSF11B, LST1, CAPNS1, ITGA9, SERPINH1, PDLIM1, EFNB2, SDF2L1, MYO1F, IKBKE, ITGB2, CD274, RAB8B, MAMDC2, FCGR2B, SCD5, UNC93B1, TMEM176A, GPR84, HSPA1B, SMIM3, GBP3, RFTN1, STX11, CENPF, EMILIN2, UBE2L6, ANO6, EMILIN1, PIGB, TGFB2, ASB4, RGS10, MYO1G, CD300E, MSR1, SNAI2, SLAMF7, PILRA, PAPOLB, SPEG, IKZF1, TBC1D19, MPEG1, TNFRSF11A, SYK, FRK, OSBPL3, AKT3, RFX6, PTPRE, VILL, CSF3R, TYROBP, ACTRT2, EGR2, SPIB, SACK1F, CDK5R1, ITGA8, ITM2A, HK3, GADD45B, PPP1R1B, SEMA6D, PMP22, MIGA1, TEK, PIK3R6, ABCC4, PDLIM2, CCNG1, ACOT2, CEP55, TMEM89, SULF1, CLEC6A, METRNL, KBTBD11, ARL4C, GAPT, FASTK, DNASE1L1, S100A9, GLIPR2, TNFRSF19, ZDHHC19, CLEC9A, ANXA2, PDE5A, NAGK, GNGT2, HCST, CD93, ANXA1, ITGAE, CD5, LAMA2, OLR1, PRR5L, EHD2, OST4, PKM, ESM1, NEDD9, ANXA3, CCL2, CEP250, HPGDS, PLD4, SP140, SUSD3, EVC, CYBA, POLA1, KNL1, TIMD4, VSIG4, RAB11FIP5, PRELP, CD86, SLC9A9, CLEC4D, CEP192, KCTD12, POLD1, CTBP2, PIK3CD, LY86, CCR1, PSTPIP1, RASA3, ATG4A, CASP1, ARL5C, NID1, PPM1H, GPR171, SLC13A5, OAS2, BGN, JAML, FAM217B, CCR7, KLHDC7A, CTSW, RAB20, PRAF2, MYO9A, RBMS3, GLIS2, TMSB10, SH3BP1, FBLN5, TLR3, P2RY12, KLF6, PADI2, NCAPG2, ADGRV1, FXYD5, TMEM178A, PLPP1, MAN1C1, ADAP1, ARL6, NAALAD2, ABCG1, STK10, CD52, PAMR1, RERG, ADAMTS7, WTIP, BANK1, WLS, HSPA1A, CD44, NEURL1B, BIN2, SEMA5B, CASTOR2, LIMD2, LAMB1, CLEC10A, TRDN, SLC25A24, MEST, METTL15, CCBE1, CDCA5, BASP1, PRELID3A, CYGB, ST6GALNAC4, IGFBP3, UNC5A, ATP5IF1, CRAT, MCOLN2, DAAM2, PARP8, CHCHD6, GLP1R, MCM6, NCKAP5L, PBX4, GPRASP2, PCDH17, GALNT6, SPRY3, NKG7, TRIM35, TIFA, PACS1, AKNA, FEZF2, FNIP2, PLEKHG1, ANTXR1, ENTREP3, DPT, KLF2, PER3, MGAT4A, STAT1, GABRA3, ACVRL1, GAL3ST1, EID2, CTSS, CHST14, CLEC4F, CYRIA, ACOT1, PTPRO, RGS1, NIN, GADD45A, GSN, CCR5, TSPAN32, FLI1, LGALS1, SYTL2, SYT9, SYNDIG1, PPM1J, SERPINE1, IL36G, IFIT2, MXRA8, LILRB4, COL11A2, SHC3, ADGRG2, SELPLG, EFEMP2, TMEM61, KRT6A, CLSTN2, ZBTB16, TBXAS1, SASH3, IGFBP7, PIK3R5, TAP1, ARHGAP25, MAP3K8, OIT3, EHBP1L1, GOLM1, TIPE2, IRGM, RAB31, PLAC8, SERPINB9, CCDC102A, CD200R1, GZMB, LTB, VCAM1, ARHGEF16, PLAUR, RGS19, NOS2, CD6, ICA1, RNASE6, TLR6, LY75, SLC38A1, B4GALT6, SNTG2, TLR4, MS4A4A, TGFBR3, STAB2, MAFF, PRG4, HMOX1, SHANK2, RTTN, SEMA4D, FCGR1A, GCSAM, PCOLCE, TAGLN2, IFNGR1, CSF2RA, SGCE, CKAP4, CNKSR1, SELENON, CAPG, SMAD9, PSMB8, IRS2, PXDN, HERC6, AGTRAP, CORO1A, PLA2G15, MCUB, THBS2, CD300LD, ISG15, TMEM26, ACSS1, B4GALT5, PHLDB1, POLR3GL, ZMYND15, ANKRD55, ATP2A3, ADAM19, RNASEL, SLPI, BATF2, PSD4, CPNE2, GSDMD, SPRR1A, RELN, HVCN1, NTAQ1, LPAR1, CCDC148, ELF4, CD68, KLHL36, CRYBA4, ARHGDIB, IQGAP1, UNC79, ADGRE1, CRYAB, COL14A1, FOLR2, EPSTI1, ASB18, SPIC, ATAD2, SAMD9L, FAM124A, CYB561, SPATA6, IL34, ZC2HC1A, TNXB, HAVCR2, PRMT2, NUP62CL, DUSP6, RELB, SLC16A3, SPRY1, ARHGAP31, ZDHHC2, CDCA7L, KCNAB2, PLEKHO2, HLX, GMDS, PDGFB, NIPA1, NCS1, PLGRKT, ITPR3, EDNRA, MSC, F13A1, AP1S3, GLS, PPP1R18, PTGS2, LY6G6F, CNTRL, SLC9A1, TMEM51, MSRB3, GLB1L2, ADRB2, CCL4, GOLM2, MLEC, RENBP, IFITM2, GPX8, DDR2, PTGIS, LRRC25, GBP1, GUCA1A, NCKAP1L, RTP4, NMI, DNASE1L3, CFP, CRISPLD2, GBP7, GRK1, AXL, PPP1R9B, LY6E, RCAN3, ART3, NAV1, LYVE1, MSMP, PIP4K2A, CCR2, SLC29A3, LYL1, NCF4, CLRN1, FAM149A, PTGIR, CACNA2D2, FHOD1, TNFRSF21, CCL3, FADS3, PALM, TIMP1, PKP3, PSMB10, AMDHD1, CHST7, LPXN, TREM2, GRAMD1B, ACAP1, PLCG2, PPP1R14A, CKLF, DUSP2, ADORA2A, PLSCR1, IER3, CD53, LRAT, FHAD1, GEM, FPR2, SLC7A7, PF4, EVI2A, GMFG, MEIOB, TSC22D3, ANXA5, PDGFRA, LTBP3, GDF2, C1QTNF7, IL10RA, MMP2, GNAS, MYL12B, FLRT2, SH3PXD2B, HOXB3, RPGR, PMEL, FABP2, HAUS8, SMPD3, SLC66A3, IL10RB, PFKFB4, MECOM, DPYSL2, SEMA3D, FHL1, ZBP1, NTN1, FAM229B, GPAT2, MSN, IL17RD, CD247, CLDN7, UTS2R, PPFIA4, MARCKSL1, ANKRD44, CH25H, TNFAIP2, CTSC, PRSS33, CXCR4, ZMAT1, RNF213, MRC2, STARD3NL, TMEM45B, TRPC4, MID1IP1, ZEB2, TFPI, DNAJB13, GPX3, OTULINL, SMOC2, KCNK13, RALGDS, PRKCB, ANKRD13D, STK11, CRTAP, PDGFRB, FGL2, PPIC, CPE, LIFR, KCNK2, TXK, SLC2A3, SLC17A4, BLNK, RIGI, ADGRG7, GRK3, APP, ST6GAL1, RUNX3, SRPK2, LMO3, ALDH18A1, NFKBIZ, PFKFB3, KLK9, ADAMDEC1, HIP1, GGTA1, PRDM1, BATF, DYNLL1, PYHIN1, GPR160, TAP2, EVX2, ADGRA2, CCL7, CCNE2, COL1A2, ACTN1, ACY3, IGSF6, MAPRE2, TGFBI, RALB, HK2, PDCL2, ITPRIP, PANX1, TNNI3K, CD14, FAM78A, RIPK2, LZTS3, EPHA7, LUM, ARHGAP15, VAV1, RGS3, TRAF1, SLC16A9, IL1A, JDP2, TNFAIP3, KIF21B, GDPD1, CYTIP, IFT22, RAB30, ZSCAN18, NFKBIE, COTL1, P2RX3, PARP14, ARHGAP4, HDC, JAK3, ALOX5AP, NR0B2, SLC25A25, PODNL1, FSTL1, RRAGD, CDK14, SLC25A4, CD72, IRF1, TBC1D4, TENT5C, SAMHD1, EHD3, LAIR1, TWF2, ARHGAP11A, UHRF1, LOXL2, DDR1, FLT3, RASIP1, ABCC5, TMEM67, FGD2, RAB19, PSMB9, GATM, TCF21, VIM, LIMK1, VSTM4, LILRA5, RELL2, C1QC, SERPINA12, ACER2, PTPN22, CTTNBP2NL, ARMCX1, FRMD4A, SIM2, MEFV, CAP1, RUFY4, APAF1, EMP1, IFIT1, CD300LB, KDM2A, PLAGL1, LCK, PLXND1, ARB2A, PDK4, CD7, KRTAP11-1, TNFSF10, RTL5, TREML2, FUT8, LXN, CEMIP2, BTK, PRICKLE2, DEFB1, FABP4, KCNK6, TNFAIP8, ARHGAP9, ADAM8, TSPAN7, IRF9, SPARC, MEIS3, TBC1D8, IL16, RASA4, HCLS1, CLIC1, CXCR6, C1QA, PITPNM1, CXCL9, COL5A1, GBP2, IRAK3, TLR7, IP6K2, EBI3, ZSWIM6, RAD51D, PRKAR2B, FBN1, SLC11A1, LRRK2, EIF4E3, CXCL1
Column: Table_8.xls-Sheet1-Unnamed_3
Caption: were identified via Dynamic tree cutting (cut height = 0.99), respectively (Figure 6A and **Supplementary Table S8**)  Click here for additional data file

Paper: PMC6558193 (part 2 of 2)
